Paper: PMC7078830
Gene lists read by software from the paper's tables and supplementary files (Rummagene). Names were converted to human gene symbols, whatever the organism studied; row order is not kept.

Column: GLIA-68-1046-s009.docx-0-Gene; GLIA-68-1046-s009.docx-0-Gene_Name
Caption: Using this approach 698 dysregulated genes were identified (Figure 7b,c & Figures S8 and **S9**)  Figure S9 List of genes that are significantly downregulated in C9ORF72 mutant astrocytes (FDR 0.1)  Click here for additional data file
Genes (354): ACHE, ACKR3, ACTA2, ACTB, ADAM12, ADAM19, ADAMTS7, ADARB1, ADGRA1, AIF1L, ANGPTL7, ANKRD1, ANKRD13A, ANKRD37, ANO4, AP1S2, APLP1, APOD, ARAP3, ARHGAP19, ATOSB, ATP1B2, ATRNL1, B3GALT2, B4GALNT1, BDNF, BHLHE41, BICD1, BMAL2, BRSK2, C11orf24, C12orf75, C5orf46, CA2, CACNG7, CAMK2N2, CAV1, CAV2, CBARP, CCDC184, CCL2, CCNA2, CCND2, CDC6, CDKN1A, CDR2L, CDYL, CELF2, CEND1, CHPT1, CHST3, CLEC18B, CMKLR2, COL5A1, COL5A2, COL8A1, CPE, CREB3L1, CREB5, CROT, CYP46A1, DAB1, DAPK3, DBNDD1, DCBLD2, DGKI, DLG1, DLG2, DNAAF9, DNM1, DNM3, DOCK6, DSG2, DUSP15, DUSP4, E2F7, EBI3, EFS, EGR2, EIF4E3, ELOVL5, EMILIN2, EPHB2, EPS8L1, ERAP2, ESYT1, ETV5, FAM131B, FAM184B, FAM219A, FBLIM1, FDXR, FERMT2, FEZF1, FGFBP3, FHDC1, FHL2, FLRT2, FOSL1, FOXP1, FOXP4, FRMD6, FSD1, FSTL3, FUT8, FZD4, FZD5, FZD8, GADD45A, GAL3ST4, GALNT1, GALNT10, GAP43, GBP1, GBP3, GCH1, GLDC, GLIPR1, GNG3, GPC6, GRIK3, GSDME, GULP1, H1-0, HAPLN3, HBEGF, HES4, HIVEP3, HOPX, HS3ST3A1, HS3ST3B1, HSPA12A, HTR1D, IER3, IGFBP2, IL11, IL1RAP, IL32, INHBA, IQCJ-SCHIP1, ISG15, ISLR2, ITGA1, ITGA4, JAG1, JAK2, JAM3, JUN, KDR, KIF1A, KIF5C, KIFAP3, KLF7, KLHL4, L1CAM, LAMA2, LARP6, LBH, LDAF1, LHX2, LIF, LIMS2, LMO4, LMTK3, LRRC17, LRRC4B, LRRTM2, LZTS3, MAFF, MAFK, MAPK11, MB21D2, MCAM, MFGE8, MICAL2, MICALL2, MRAS, MSC, MSMO1, MTMR2, MYADM, MYO10, NACAD, NECTIN3, NEDD4, NFKBIZ, NHS, NIBAN1, NIPAL3, NKAIN4, NOVA1, NOX4, NR2E1, NRCAM, NRG1, NRIP3, NRSN1, NTM, NTN1, NTN4, NTNG2, NUDT16, ODAPH, OLIG2, OSBPL6, P4HA2, PAQR7, PCBP4, PCDH1, PCDHA2, PCDHAC1, PCDHAC2, PCDHB15, PCDHB2, PCDHGB2, PCDHGC5, PCSK5, PDE4D, PDGFRB, PDLIM1, PDLIM3, PDLIM7, PFKFB4, PFKP, PGAM1, PHF19, PHLDA2, PJA2, PLAAT1, PLAT, PLCD4, PLCE1, PLEKHG4B, PLK3, PLOD2, PLP1, PMEPA1, PNMA8C, PPME1, PPP1R18, PRR16, PRSS23, PTPRE, PTPRM, PTPRU, PTPRZ1, PYGL, RAB27A, RASGRF2, RASGRP1, RASSF4, RBM20, RBM24, RBPMS, RBPMS2, RELL2, RELT, RFFL, RFLNB, RFTN1, RGR, RGS4, RHOJ, RHOQ, RIPOR3, RIPPLY1, RNF128, RNF180, RPL39L, RRAS, RTCA, RTKN2, RTN1, SAMD14, SAMD4A, SAMD9, SAMD9L, SCUBE3, SDC1, SELPLG, SEMA6A, SERINC2, SERPINE1, SH2B3, SHD, SHTN1, SLC15A3, SLC16A3, SLC1A1, SLC1A2, SLC20A1, SLC2A1, SLC2A6, SLC35F1, SLC39A8, SLC43A2, SLC4A11, SLC66A3, SLC8A1, SLCO1C1, SLCO3A1, SLITRK6, SORCS1, SPATA13, SPON2, SPRED3, SPRY4, ST6GALNAC5, SYNPO2, SYT11, TAC3, TAP1, TBC1D10A, TCEAL7, TEAD3, TFPI2, TGFB1, THBS2, TIPE1, TLL2, TMEM164, TMEM178B, TMEM217, TMEM255A, TMEM54, TMSB4X, TMTC3, TNFAIP3, TNFRSF12A, TNFRSF19, TOM1L2, TPM1, TRAF3IP2, TRIB2, TRIM9, TRPM8, TTBK1, TTYH1, TUFT1, UBASH3B, UCP2, USB1, USP46, USP6NL, VAV2, VAX1, VLDLR, WSB1, ZBED11, ZFPM1, ZNF365, ZNF521, ZP4, ZYX

Column: GLIA-68-1046-s008.docx-0-Gene
Caption: per cell. Using this approach 698 dysregulated genes were identified (Figure 7b,c & Figures **S8**)  Figure S8 List of genes that are significantly upregulated in C9ORF72 mutant astrocytes (FDR 0.1)  Click here for additional data file
Genes (274): A2M, ABCG1, ABLIM1, ADCY2, AEBP1, AHRR, AK1, AK5, ALDH3A2, ALPL, APCDD1, APLN, ARHGAP22, ARHGEF37, ASAP3, ASIC1, B3GALNT1, B3GALT5, BAALC, BAIAP3, BCHE, BCL11A, C3, C4A, C4B, CACNG5, CAPG, CASP4, CD24, CD44, CDC25B, CENPV, CFAP126, CFAP144, CFI, CHI3L1, CLMB, COL10A1, COL8A2, COLEC12, COLQ, CP, CRISPLD2, CRYM, CSGALNACT1, CXCR4, DES, DGLUCY, DIO3, DOCK10, DPP10, DPP7, DTX1, ECRG4, EEF1A1, EEF2, EFHD1, EIF3E, EIF4B, ELN, EMP2, ENHO, EPHA3, EPHA7, EPHB1, FAM117A, FAM20C, FBXO27, FBXW4, FGD5, FOXJ1, FRMD4B, G0S2, GADD45G, GALNT8, GFAP, GFRA2, GGT5, GJB2, GNPDA1, GOLM1, GPAT3, GPD1, GPX3, GRIA1, GRIA4, GRIK1, GRK3, GSDMD, H2AC25, HECW2, HILPDA, HLA-DOA, HLA-DQB1, HOXA2, HOXA4, HOXB3, HOXB4, HRH1, HSBP1L1, HSPA1A, ID2, IFITM2, IMPDH2, ITPKB, KCNIP3, KCNQ2, KIRREL3, KLF4, LAMP5, LRRN1, LRRN2, LRRTM4, LXN, LY6H, MAML3, MAP3K5, MAPT, MET, MGST1, MINDY1, MLLT1, MRGPRF, MRPL45, MTERF1, MYLIP, MYO5C, NCAN, NFIB, NGEF, NHSL1, NKD1, NKD2, NOP53, NOXA1, NPM1, NPM3, NPNT, NPTX1, NRXN3, NTF3, NUDT10, OGDHL, OPLAH, PABPC1, PARP12, PCBP3, PCDH8, PCOLCE2, PCP4, PDE2A, PERP, PIK3R1, PLA2G2A, PLEKHS1, PLS3, PM20D2, PNOC, PPFIBP1, PPL, PPM1E, PREX1, PSMB8, PSMD5, PTGDS, PTGR3, PTPRO, RACK1, RAP1GAP, RERE, RNF24, RPL10, RPL10A, RPL11, RPL12, RPL13, RPL13A, RPL14, RPL15, RPL18, RPL18A, RPL22, RPL23, RPL24, RPL26, RPL27A, RPL29, RPL3, RPL31, RPL32, RPL34, RPL37, RPL38, RPL4, RPL5, RPL6, RPL7, RPL7A, RPL8, RPL9, RPLP0, RPLP1, RPRM, RPS11, RPS14, RPS15A, RPS17, RPS18, RPS2, RPS23, RPS24, RPS27A, RPS3, RPS3A, RPS4X, RPS5, RPS6, RPS8, RPSA, SAT1, SCG3, SELENBP1, SELENOP, SEZ6, SEZ6L, SFRP2, SFRP4, SHANK2, SHISAL1, SKIDA1, SLC24A3, SLC47A1, SLC47A2, SNED1, SOX13, SP8, SPAG8, SPON1, SRPX, ST3GAL5, ST8SIA1, STMN2, STON2, STOX1, SUGT1, SULF2, SUSD4, SYNE3, SYT1, TBC1D8, TCIM, TESC, TJP2, TMCO6, TMPRSS5, TMTC2, TRIM47, TSC22D4, TSHZ1, TSPAN7, TXLNB, VAMP5, VSNL1, WDR19, WDR27, WNT1, WNT10B, ZDHHC22, ZFP36L2, ZNF385D, ZNF558, ZNF883, ZNRF2, ZSCAN31

Column: GLIA-68-1046-s008.docx-0-Gene_Name
Genes (280): A2M, ABCG1, ABLIM1, ADCY2, AEBP1, AHRR, AK1, AK5, ALDH3A2, ALPL, APCDD1, APLN, ARHGAP22, ARHGEF37, ASAP3, ASIC1, B3GALNT1, B3GALT5, BAALC, BAIAP3, BCHE, BCL11A, C3, C4A, C4B, CACNG5, CAPG, CASP4, CD24, CD44, CDC25B, CENPV, CFAP126, CFAP144, CFI, CHI3L1, CHN2, CLMB, COL10A1, COL8A2, COLEC12, COLQ, CP, CRISPLD2, CRYM, CSGALNACT1, CXCR4, DES, DGLUCY, DIO3, DOCK10, DPP10, DPP7, DTX1, ECRG4, EEF1A1, EEF2, EFHD1, EIF3E, EIF4B, ELN, EMP2, ENHO, EPHA3, EPHA7, EPHB1, FAM117A, FAM20C, FBXO27, FBXW4, FGD5, FOXJ1, FRMD4B, G0S2, GADD45G, GALNT8, GFAP, GFRA2, GGT5, GJB2, GNPDA1, GOLM1, GPAT3, GPD1, GPX3, GRIA1, GRIA4, GRIK1, GRK3, GSDMD, H2AC25, HECW2, HILPDA, HLA-DOA, HLA-DQB1, HOXA2, HOXA4, HOXB3, HOXB4, HRH1, HSBP1L1, HSPA1A, ID2, IFITM2, IMPDH2, ITPKB, KCNIP3, KCNQ2, KIRREL3, KLF4, LAMP5, LRRN1, LRRN2, LRRTM4, LXN, LY6H, MAML3, MAP3K5, MAPT, MET, MGST1, MINDY1, MLLT1, MRGPRF, MRPL45, MT-CO1, MT-CYB, MT-ND1, MT-ND2, MT-ND5, MTERF1, MYLIP, MYO5C, NCAN, NFIB, NGEF, NHSL1, NKD1, NKD2, NOP53, NOXA1, NPM1, NPM3, NPNT, NPTX1, NRXN3, NTF3, NUDT10, OGDHL, OPLAH, PABPC1, PARP12, PCBP3, PCDH8, PCOLCE2, PCP4, PDE2A, PERP, PIK3R1, PLA2G2A, PLEKHS1, PLS3, PM20D2, PNOC, PPFIBP1, PPL, PPM1E, PREX1, PSMB8, PSMD5, PTGDS, PTGR3, PTPRO, RACK1, RAP1GAP, RERE, RNF24, RPL10, RPL10A, RPL11, RPL12, RPL13, RPL13A, RPL14, RPL15, RPL18, RPL18A, RPL22, RPL23, RPL24, RPL26, RPL27A, RPL29, RPL3, RPL31, RPL32, RPL34, RPL37, RPL38, RPL4, RPL5, RPL6, RPL7, RPL7A, RPL8, RPL9, RPLP0, RPLP1, RPRM, RPS11, RPS14, RPS15A, RPS17, RPS18, RPS2, RPS23, RPS24, RPS27A, RPS3, RPS3A, RPS4X, RPS5, RPS6, RPS8, RPSA, SAT1, SCG3, SELENBP1, SELENOP, SEZ6, SEZ6L, SFRP2, SFRP4, SHANK2, SHISAL1, SKIDA1, SLC24A3, SLC47A1, SLC47A2, SNED1, SOX13, SP8, SPAG8, SPON1, SRPX, ST3GAL5, ST8SIA1, STMN2, STON2, STOX1, SUGT1, SULF2, SUSD4, SYNE3, SYT1, TBC1D8, TCIM, TESC, TJP2, TMCO6, TMPRSS5, TMTC2, TRIM47, TSC22D4, TSHZ1, TSPAN7, TXLNB, VAMP5, VSNL1, WDR19, WDR27, WNT1, WNT10B, ZDHHC22, ZFP36L2, ZNF385D, ZNF558, ZNF883, ZNRF2, ZSCAN31
